Paper: PMC12125189
Gene lists read by software from the paper's tables and supplementary files (Rummagene). Names were converted to human gene symbols, whatever the organism studied; row order is not kept.

Column: 41467_2025_59120_MOESM3_ESM.xlsx-Supplementary_Table_1-Supplementary_Data_1_Target_sites_RT_templates_PBS_sequences_desired_edits_and_nicking_sgRNAs_in_this_study
Genes (20): BCL11A, BRCA1, CCR5, CXCR4, DMD, EPHA3, EPHA8, FANCF, GFAP, HBB, HEXA, KLHL27, MECP2, NCOR2, P2RY1, PAH, PDCD1, PSMB2, RNF2, RPE65

Column: 41467_2025_59120_MOESM11_ESM.xlsx-Figure_1c-d-Traget
Genes (6): DMD, FANCF, HBB, HEXA, PAH, PDCD1

Column: 41467_2025_59120_MOESM11_ESM.xlsx-Figure_2c-d-Traget
Genes (10): BCL11A, CXCR4, DMD, EPHA3, EPHA8, FANCF, HEXA, NCOR2, PDCD1, RNF2

Column: 41467_2025_59120_MOESM11_ESM.xlsx-Supplementary_Figure_2c-Traget
Genes (6): CCR5, EPHA3, HBB, NCOR2, PAH, PDCD1

Column: 41467_2025_59120_MOESM11_ESM.xlsx-Supplementary_Figure_9a-c-Traget
Genes (5): BRCA1, DMD, EPHA3, GFAP, PSMB2
